Source: Rummagene, which extracts columns of genes from supplementary tables. Genes are given as human symbols even where the study used another organism, and not in the table's order.

Genes (5): SOX2 GAPDH ITGA7 CRX ITGB3
Column: fbioe-02-00085.pdf-3-Unnamed_0

Paper: PMC4315092
